Paper: PMC8375147
Source: Rummagene, which extracts columns of genes from supplementary tables. Genes are given as human symbols even where the study used another organism, and not in the table's order.

Column: 12985_2021_Article_1637.nxml--Gene_category
Caption: during ASFV infection. As shown in Fig. 2C, the number of DEGs (P-value < 0.0**5**)  The genes that were most up- or downregulated at each time point of ASFV infectionGene6.81IFIT1PLAC8RSAD2CXCL10− 3.48CUNH9orf116KCNE3SLC7A8LOC100622670
Genes (6): C1QTNF12, CHN1, GDPD1, PAX5, SCNN1A, SFTPB

Column: 12985_2021_Article_1637.nxml--24_hpi
Genes (6): CD209, CXCR2, FOXI1, HPSE, SCUBE2, TLR6

Column: 12985_2021_Article_1637.nxml--Unnamed_4
Genes (6): CXCL10, IFIT1, KCNE3, PLAC8, RSAD2, SLC7A8

Column: 12985_2021_1637_MOESM2_ESM.xlsx-AX_1_12h-vs-AX_8_12h-diff-pval--gene_id
Caption: (IFIT1) was significantly upregulated at all time points, and radical S-adenosyl methionine domain-containing protein **2**  Additional file 2. ASFV 12h vs. MOCK 12h. Information of differentially expressed genes at 12 hpi
Genes (88): ADGB, AMH, ARK2C, BBS10, BGN, BMP8A, C1QL3, C1QTNF12, CBX2, CCDC63, CCL20, CD200, CD302, CENPE, CEP290, CFAP70, CH25H, CHN1, CHST10, CKAP2L, CLEC17A, COL1A1, COL6A2, CRLF2, DDX60, DFFB, DMD, EOMES, FAM107A, FANCC, FSTL1, GANC, GAS2, GDF1, GDPD1, GP1BB, GPR37, GPR65, GPX3, HMMR, HP, IFIT1, IFIT2, IL17A, IL18, IL1R2, IL33, ITIH4, KIF20B, KLB, KLHDC8B, KRABD3, LDOC1, LRRC3, LTBP3, MKRN2OS, MTFR2, MYL6B, NALF2, NAT14, NIPAL1, ODAD1, OIT3, PARD6G, PAX5, PDGFD, PHF21B, PLIN1, POPDC2, PRIM1, RAB19, RASD1, RCVRN, SCNN1A, SFTPB, SGO2, SLC27A3, SLC3A1, SPICE1, SRGAP3, TFAP2C, TMEM145, TPM2, TTN, XRRA1, ZBTB16, ZMYND15, ZNF704

Column: 12985_2021_1637_MOESM3_ESM.xlsx-AX_1_24h-vs-AX_8_24h-diff-pval--gene_id
Caption: radical S-adenosyl methionine domain-containing protein 2 (RSAD2) expression was significantly upregulated at 24 and **3**  Additional file 3. ASFV 24h vs. MOCK 24h. Information of differentially expressed genes at 24 hpi
Genes (539): ABCA1, ABCC1, ABCG1, ABTB2, ACAP1, ACHE, ACP5, ADAM19, ADAMTSL3, ADCY3, ADCY6, ADCYAP1R1, ADGRE1, AGRN, AHCTF1, AHRR, AMD1, ANKRD50, ANXA6, AOC1, APC, AQP3, AQP9, ARAP3, ARC, ARFGEF1, ARG1, ARHGAP4, ARK2C, ARRDC3, ATAD2, ATF7IP, ATP2B1, ATP6V0D2, ATP8B2, ATP9A, ATXN7L2, B3GNT5, BACH2, BCAS4, BCL7C, BEGAIN, BGLAP, BHLHA15, BIN1, BLK, BLTP3B, BMP8A, BMP8B, BMS1, BRD10, BSPRY, BST2, BTAF1, C3, C8G, CABLES1, CACNG3, CAPN5, CARD11, CARMIL2, CBS, CCL1, CCL17, CCL22, CCL3L1, CCL4, CCL5, CCNL2, CCNT2, CCR7, CD151, CD163, CD163L1, CD2, CD200, CD209, CD247, CD3D, CD3E, CD3G, CD5, CD52, CD59, CD6, CD79B, CD8A, CD8B, CD96, CDA, CDADC1, CDC5L, CDHR4, CDKN2B, CEBPZ, CEMIP, CENPC, CERT1, CGNL1, CHI3L1, CIDEC, CKAP2L, CKB, CLPX, CMPK2, CMTR2, COLEC12, CRACR2A, CRIM1, CRYBG3, CSF1, CSF2, CST7, CTSW, CTTNBP2NL, CWC22, CXCL10, CXCL8, CXCR2, CXCR3, CXCR6, CXXC5, CYP1A1, CYP26A1, CYSTM1, DCHS1, DDR1, DDX60, DEGS2, DENND4C, DERL3, DGKA, DHX58, DIXDC1, DLD, DMXL1, DNAH7, DNASE1L3, DOT1L, DSE, DSP, DUSP4, DUSP5, DUSP8, DVL1, EDEM3, EEIG2, EFCAB8, ELFN1, EML4, ENTPD1, EPB41L3, EPCAM, EPHB2, EPHB3, EPHB6, EPSTI1, ESPNL, ETAA1, ETS1, ETV7, EVI2B, EVL, F2R, FAM110A, FAM111A, FAM25A, FBLIM1, FCMR, FCN1, FGD4, FLNB, FLT3, FN1, FOSB, FOXI1, FOXS1, FSCN1, FZD4, GADD45B, GALNT4, GCNT1, GCNT4, GCSAM, GJB2, GNAT1, GNG2, GOLGA7B, GPER1, GPR132, GPR183, GPR55, GPSM1, GRAP2, GRXCR2, GSE1, GZMH, HDAC4, HERC5, HERC6, HES4, HKDC1, HNMT, HOPX, HPSE, HR, HSPA13, HSPB1, ICOS, ID3, IDO1, IFI6, IFIT1, IFIT2, IFIT3, IFITM1, IFITM3, IFNB1, IGDCC4, IGF1R, IGSF9B, IKZF3, IL13, IL18BP, IL21R, IL2RB, IL4I1, IREB2, IRF4, IRF7, IRF8, ISG15, ISG20, ISLR2, ITGA2B, ITGA7, ITGAE, ITGB3, ITGB7, ITK, IWS1, JAK3, JAML, JCHAIN, JPH2, KANK1, KBTBD2, KCNQ5, KIAA0040, KIAA1614, KIAA1671, KIT, KLHL24, KLHL27, KLHL3, KLHL30, KPNA3, KREMEN1, KRT8, L1CAM, L3MBTL3, LACC1, LAG3, LAMA5, LAMB2, LAMC2, LAMP3, LBH, LCK, LCN2, LDLRAD4, LDLRAP1, LDOC1, LGALS3BP, LGALS9, LIF, LIMD2, LIN7C, LLGL1, LPAR6, LRP6, LRRC1, LRRC45, LRRK2, LSP1, LTB, LTN1, LY6E, LY9, MAP1A, MAP1LC3A, MAPK8IP1, MARCKSL1, MARCO, MASP1, MATCAP2, MB21D2, MFGE8, MFNG, MGLL, MICAL1, MID1, MIS18BP1, MISP3, MITF, MMP25, MORC3, MPEG1, MPHOSPH10, MRC1, MSANTD4, MSRB3, MTSS2, MX1, MX2, MYBPC3, MYCL, MYO18B, MYO5C, MZB1, NALF2, NAPEPLD, NAPSA, NAV2, NBL1, NFATC2, NFE2L2, NIPBL, NKRF, NLRC3, NNAT, NOC3L, NOL8, NOP58, NPAS1, NRARP, NRIP1, NTS, NUAK2, NUPR1, NXN, OAS2, OASL, OSBPL10, P2RX5, P2RY10, PALLD, PAPLN, PARP12, PARVA, PDE1B, PDE2A, PDGFRL, PDK4, PDZD8, PERP, PGAM2, PHLDA2, PIK3C2A, PIK3C2B, PIK3CB, PIK3R1, PITPNM2, PJA2, PLA2G4A, PLAC8, PLAU, PLCG1, PLCL1, PLEK2, PLEKHA4, PLEKHA7, PLEKHM2, PLEKHN1, PLK1, PLSCR3, PLVAP, PLXNA4, POU2AF1, PPIG, PPP1R12B, PPP1R12C, PPP1R14A, PPP1R16B, PPP6R2, PPWD1, PRF1, PRKCA, PRMT9, PRR7, PRSS22, PSTPIP1, PTCH2, PTPN18, PTPN7, PVRIG, PYGB, RAB39B, RAC2, RASA1, RASAL3, RASGRP1, RBP7, RCVRN, RELB, REM2, RGS1, RGS18, RHOC, RHPN2, RIPOR2, RND1, RNF19A, RORC, RPLP1, RPS19, RPS2, RPS27, RPS28, RSAD2, RUNX2, S100A2, S100A4, S1PR1, S1PR4, SACS, SATB1, SCRIB, SCUBE2, SCX, SDC4, SEPTIN1, SEPTIN5, SERPINB2, SERPINB9, SETD7, SFMBT2, SFTPC, SH2D2A, SIGIRR, SIGLEC1, SIT1, SKAP1, SLA2, SLC11A1, SLC16A6, SLC16A7, SLC1A4, SLC22A23, SLC24A4, SLC35G1, SLC38A1, SLC4A11, SLC6A12, SLFN11, SMAD3, SMARCAD1, SMCHD1, SOCS4, SOX13, SPATA13, SPOCK2, SRRM4, ST3GAL5, ST6GALNAC4, ST6GALNAC6, STAT4, STK17B, STK38L, STX1A, SYNDIG1L, SYNPO, TAMALIN, TBC1D10C, TBK1, TCF7, TEKT2, TENT5C, TES, TESC, TFEC, TGFBR1, TIAM2, TIGIT, TIMP1, TLE4, TLE5, TLR4, TLR6, TLR8, TMEM229B, TMEM236, TNF, TNFRSF13B, TNFRSF13C, TNFRSF18, TNFSF10, TNN, TNNI2, TOGARAM1, TP53I11, TPPP3, TRAF1, TRAPPC8, TREH, TRIM16, TRIP11, TSPAN15, TSPAN33, TTN, U2SURP, UBASH3B, UBD, UBE2L6, UFL1, UNC5B, UPP1, USP18, USP8, VOPP1, VPS13C, VPS9D1, VSTM2B, WDR31, WRNIP1, ZBP1, ZBTB33, ZBTB38, ZC3H13, ZFAND2A, ZFYVE16, ZHX1, ZNF146, ZNF148, ZNF322, ZNF521, ZNF638, ZNFX1, ZPLD1

Column: 12985_2021_1637_MOESM4_ESM.xlsx-AX_1_36h-vs-AX_8_36h-diff-pval--gene_id
Caption: points, and radical S-adenosyl methionine domain-containing protein 2 (RSAD2) expression was significantly upregulated at 2**4**  Additional file 4. ASFV 36h vs. MOCK 36h. Information of differentially expressed genes at 36 hpi
Genes (499): ABCB1, ABCD4, ABCG2, ABCG4, ABHD17B, ACE, ACER2, ACKR4, ACOD1, ADAMTS1, ADAR, ADORA2B, ADORA3, AGBL2, AGRN, AHNAK2, AHRR, AKAP7, AKR1B1, ALDH1L2, ALDH9A1, ALOX5AP, AMIGO1, AMOT, AP1S3, AP3M2, APCDD1, APH1B, APOBR, ARC, AREG, ARG1, ARHGAP15, ARHGAP6, ARHGEF25, ARL5B, ASAP3, ATAD1, ATF3, ATP10A, ATP2A3, AURKC, AXL, BAG2, BATF, BBS1, BCL2L14, BCORL1, BDH1, BID, BMP8A, BMPR1B, BRCA1, BST2, C1R, C1S, C2CD3, C3AR1, CA5B, CADM1, CALHM6, CAMK2D, CARD6, CASP1, CASP10, CBLL1, CBX6, CCDC141, CCDC6, CCDC80, CCL1, CCL2, CCL3L1, CCL4, CCL5, CCR5, CCRL2, CD101, CD180, CD200, CD200R1L, CD274, CD302, CD38, CD3D, CD4, CD52, CD81, CDHR4, CDKN2B, CDR2, CELSR2, CEMIP, CEMIP2, CEP152, CEP44, CFD, CFH, CFP, CGAS, CGNL1, CHDH, CHMP7, CHRM3, CIP2A, CITED2, CKAP2L, CLCA1, CLEC2L, CLEC4E, CLGN, CLIC4, CMPK2, CMTR1, CNIH4, CNP, CNR2, COBLL1, COL12A1, COLEC12, COQ2, CRACD, CRACDL, CRACR2A, CRHBP, CSF3R, CSPG5, CWF19L2, CXCL10, CXCL11, CXCL2, CXCL8, CXCR2, CYP1A1, CYP7A1, DAXX, DDB2, DDIT3, DDX60, DEPTOR, DHRS3, DHRSX, DHX58, DIXDC1, DNAJB4, DNTT, DRC8, DSE, DTX3L, DUSP10, DUSP5, EAF2, EDN1, EGR1, EGR2, EHD4, EID3, EIF2AK2, EIF4EBP3, EMCN, ENTPD7, EPCAM, EPHB2, EPHX3, EPOP, EPSTI1, ERAP2, ETFRF1, ETV7, EVL, F3, FAM111B, FAM171A1, FAM217B, FBN1, FBXO17, FBXO39, FCGR1A, FGD1, FKBP5, FOXE1, FOXS1, FUNDC1, GADD45B, GHSR, GMPR, GNG11, GPR146, GPR171, GPR180, GPR31, GPR34, GPR37, GPR62, GPRIN3, GRAMD2A, GRAMD2B, GYS1, GZMB, H2BC5, HEMGN, HERC5, HERC6, HES4, HMGN5, HMMR, HP, HPSE, HR, HRK, HS6ST1, HSDL1, HSH2D, HSPB1, ID3, IFI35, IFI44, IFI44L, IFI6, IFIH1, IFIT1, IFIT2, IFIT3, IFITM1, IFITM3, IFNA1, IFNB1, IFRD1, IFT25, IL13, IL17A, IL18BP, IL1RAP, IL27, IL2RA, IL33, IL4I1, IL7, IL7R, ILDR1, INHBA, INPP1, IRAK2, IRF1, IRF7, ISG15, ISG20, ISLR2, ITGA7, ITSN1, JADE2, JPH4, JUP, KCNE3, KCP, KIT, KLHL13, KLHL30, KYNU, LAG3, LAMC1, LGALS3BP, LGALS9, LIPG, LIPT2, LMO2, LMO4, LMO7, LRP8, LRRC20, LVRN, LY6E, LY86, LYSMD2, MAB21L3, MAN1C1, MARCKSL1, MARCO, MASP1, MASTL, MCOLN2, MDK, METTL21A, MGAT3, MMD, MOV10, MRM1, MSH2, MX1, MX2, MXI1, MYO7A, NAGS, NAMPT, NANOS1, NDUFAB1, NEMP2, NICN1, NINJ1, NLRP1, NLRP12, NMI, NOD1, NRP2, NT5C3A, NT5DC1, NTS, NUDT15, NUPR1, NYNRIN, OAS1, OAS2, OASL, OCSTAMP, ODF2L, OGG1, OLFM1, OSBPL11, P2RX7, PAQR4, PARP11, PARP12, PARP14, PARP9, PDE12, PELP1, PFAS, PFKFB3, PHKA2, PHLDA2, PI4K2B, PIK3CD, PIK3IP1, PIM3, PKD2, PLAC8, PLAU, PLEKHA4, PLEKHN1, PLSCR1, PLTP, PMAIP1, PML, PNPT1, POLR1F, POLR2K, PPA1, PPM1K, PPP1R16B, PSD3, PSEN2, PSMA6, PSMF1, PTPN13, PTPRF, PXK, RAB11FIP4, RAB11FIP5, RAB4A, RALGDS, RAP1GAP, RCAN1, REEP1, RELB, RFTN2, RGS14, RHPN2, RIGI, RMI1, RNASEH2B, RNASEL, RNF144B, RNF152, RNF24, RNF39, RSAD2, RTP4, RUBCN, S100A2, SACS, SAT1, SC5D, SCARA5, SCD, SCUBE2, SDC4, SDS, SEMA4A, SERPINB1, SERPINB2, SERPINC1, SETX, SFXN3, SH2D2A, SH3KBP1, SIGLEC1, SIGLEC14, SIGLEC5, SIPA1L1, SLC16A14, SLC22A23, SLC25A23, SLC25A28, SLC27A4, SLC39A10, SLC44A3, SLC71A2, SLC7A8, SLCO5A1, SLFN11, SMAGP, SMIM10, SMIM13, SMKR1, SMOX, SOCS1, SORL1, SOWAHD, SOX15, SP110, SP140, SPP1, SPRN, ST3GAL2, ST6GAL1, STEAP3, STOML1, STRIP2, SYTL3, SYTL5, TAP2, TDRD7, TENT4B, TERF2IP, TFEC, TGM3, TIPARP, TLL2, TLR3, TLR7, TM4SF19, TMEM102, TMEM156, TMEM218, TMEM229B, TMEM243, TMEM37, TMEM47, TMEM52, TNFAIP3, TNFAIP6, TNFRSF9, TNFSF10, TNFSF13B, TNFSF18, TNS1, TOR3A, TP53I11, TP53INP1, TPCN1, TRAIP, TRANK1, TREX1, TRIB2, TRIM21, TRIM26, TRIM38, TRIOBP, TSPAN10, TUBA4A, TUBA8, TUT7, UBE2L6, UHRF1, ULBP1, UNC93B1, USP15, USP18, USP25, VCAN, VCPIP1, VCPKMT, VNN2, WNT9A, YPEL3, ZBED1, ZBED11, ZBP1, ZBTB5, ZC3H12C, ZCCHC2, ZCWPW1, ZFAND2A, ZFP36L1, ZNF395, ZNF449, ZNF618, ZNF658, ZNFX1
